Paper: PMC5709242
Gene lists read by software from the paper's tables and supplementary files (Rummagene). Names were converted to human gene symbols, whatever the organism studied; row order is not kept.

Column: NIHMS868096-supplement-1.docx-6-Genes_in_our_list_of_DEGs
Caption: studies of the effects of chronic antipsychotic exposure on gene expression in rodent brain (**Supplementary Tables 1–2**)
Genes (26): HCN1, NT5DC2, MAN2A1, CNKSR2, ATP2A2, DGKI, NXPH4, SBNO1, DRD2, EP300, FES, GRM3, SNAP91, AKT3, CYP26B1, RGS6, C2orf69, TCF4, IGSF9B, GRIN2A, SLC4A10, CACNA1C, CNTN4, C11orf87, MAD1L1, SATB2

Column: NIHMS868096-supplement-1.docx-7-Human_gene
Caption: studies of the effects of chronic antipsychotic exposure on gene expression in rodent brain (**Supplementary Tables 1–2**)
Genes (39): ATP2A2, HIRIP3, RIMS1, KCNB1, DRD2, SLC32A1, CYP26B1, SFXN2, RGS6, HCN1, AKT3, NT5DC2, EP300, ARL3, NXPH4, C2orf69, CLCN3, PLCL1, MAN2A1, GPX6, CACNA1C, GRIN2A, DGKI, SLC4A10, MAD1L1, CNTN4, ZSCAN12, PARD6A, CNKSR2, GRM3, SATB2, FES, SNAP91, SUGP1, IGSF9B, SBNO1, TCF4, FUT9, C11orf87
